Source: Rummagene, which extracts columns of genes from supplementary tables. Genes are given as human symbols even where the study used another organism, and not in the table's order.

Genes (5): C5, C6, C3, C7, C4A
Column: fsurg-09-1012364.nxml--Level
Caption: nonsubsidence group were significantly higher than those in the subsidence group (p < 0.05, **Table 3**)  Mean HU values of different subaxial cervical vertebrae in patientsSubsidence (n = 22)C3C4C5C6C7

Paper: PMC9852343
